Paper: PMC11124081
Gene lists read by software from the paper's tables and supplementary files (Rummagene). Names were converted to human gene symbols, whatever the organism studied; row order is not kept.

Column: nutrients-16-01441.nxml-Table_1-No
Genes (8): C4A C9 C5 C12orf57 C7 C3 C2 C6
